Paper: PMC7326105
Source: Rummagene, which extracts columns of genes from supplementary tables. Genes are given as human symbols even where the study used another organism, and not in the table's order.

Column: Data_Sheet_1.DOCX-1-Target
Caption: Rage–/– mice were generated as described in detail in the **Supplementary Methods**  Click here for additional data file
Genes (5): HPRT1, HMGB1, IL6, GAPDH, RPS9
